Paper: PMC7244579 (part 8 of 8)
Source: Rummagene, which extracts columns of genes from supplementary tables. Genes are given as human symbols even where the study used another organism, and not in the table's order.

Column: 41467_2020_16327_MOESM7_ESM.xlsx-Sheet1-Unnamed_15
Caption: Supplementary Data 4
Genes (1538): A4GALT, AADAT, ABCA2, ABCA8, ABCC6, ABCC9, ABCD1, ABI3, ABTB2, ACE2, ACHE, ACKR4, ACO1, ACOT7, ACOT9, ACOXL, ACP2, ACSL5, ACSM5, ACTN2, ACTR3B, ACVRL1, ACY3, ADAM28, ADAMDEC1, ADAMTS5, ADAMTS6, ADAMTS9, ADAMTSL3, ADAMTSL4, ADAR, ADCY1, ADCY7, ADGRA3, ADGRE3, ADGRF4, ADGRG7, ADGRV1, ADH1B, ADH1C, ADM2, ADPRH, ADPRHL1, ADPRS, ADRA2A, AEBP1, AFF2, AGAP1, AGAP9, AGRN, AHCY, AIDA, AIF1L, AIFM3, AKAIN1, AKAP19, AKAP3, AKAP6, AKNA, AKR1B10, AKR7A3, ALDH1L1, ALDH3B2, ALDOB, ALK, ALOX5, ALPK1, AMBRA1, AMOTL2, ANGPTL1, ANGPTL3, ANGPTL6, ANKFY1, ANKH, ANKIB1, ANKRD36C, ANXA13, AOC3, AP5B1, APBA1, APCS, APOBEC3A, APOBEC3D, APOBEC3F, APOBEC3G, APOH, APOL1, APOL2, APOL3, APOL4, APOL6, AR, ARAP2, ARB2A, ARHGAP11B, ARHGAP20, ARHGAP23, ARHGAP25, ARHGAP26, ARHGAP27, ARHGEF40, ARHGEF5, ARID5A, ARL14, ARL3, ARL5B, ARL9, ARMCX1, ARMH4, ART4, ASAH2, ASAH2B, ASAP2, ASB1, ASIC2, ASPHD2, ASPNAT, ASRGL1, ATF3, ATF4, ATF5, ATP10A, ATP1B2, ATP5ME, ATP5MG, ATP6V1E2, ATPSCKMT, ATRIP, ATRNL1, ATXN7L1, AVPI1, AXIN2, AXL, AZI2, B2M, B3GNT2, B3GNT3, B3GNT7, BACH1, BANK1, BARD1, BATF2, BATF3, BAZ1A, BAZ2A, BBC3, BBOX1, BCAS1, BCHE, BCL2L13, BCL2L14, BCO1, BDH1, BEGAIN, BEST3, BFSP1, BIRC3, BLOC1S3, BLTP3A, BLZF1, BMAL2, BMP5, BRCA2, BRI3BP, BRIP1, BST2, BTC, BTK, BTN2A1, BTN2A2, BTN3A1, BTN3A2, BTN3A3, BUB1, BZW2, C11orf52, C11orf96, C17orf107, C17orf67, C1GALT1C1, C1QA, C1QB, C1QC, C1R, C1S, C1orf116, C2, C2orf76, C3, C3AR1, C3orf52, C4A, C4B, C4orf33, C6, C6orf62, C7, CA4, CACNA1A, CACNA1D, CACNA1I, CACNB4, CAD, CALCOCO2, CALD1, CALHM6, CAPG, CAPN13, CAPN3, CARD16, CARD6, CARMIL1, CARS1, CASP1, CASP10, CASP4, CASP7, CASP8, CAST, CATSPERG, CBLN1, CBLN3, CBR3, CBX4, CBX5, CC2D2A, CCDC125, CCDC71L, CCDC80, CCL22, CCL28, CCL3, CCL4, CCL4L1, CCL4L2, CCL5, CCL7, CCL8, CCNA1, CCND1, CCND3, CCR1, CCR5, CCRL2, CD163, CD164, CD209, CD274, CD2AP, CD300LB, CD300LF, CD302, CD34, CD38, CD40, CD47, CD48, CD53, CD58, CD68, CD69, CD74, CD84, CD86, CDC42EP1, CDCA7L, CDH6, CDHR3, CDK17, CDK18, CEACAM1, CELA3A, CELA3B, CEP57L1, CERK, CFAP54, CFB, CFH, CFHR1, CFLAR, CFTR, CGAS, CH25H, CHAF1B, CHD3, CHI3L2, CHMP5, CHODL, CHRNA1, CHRNA3, CIMAP1B, CKMT2, CLCN2, CLCN3, CLDN1, CLDN14, CLDN18, CLDN4, CLDN6, CLEC2B, CLEC2D, CLEC5A, CLEC7A, CLIP3, CLMP, CLN8, CLRN3, CLSTN2, CLTRN, CLUL1, CMC1, CMKLR1, CMPK2, CMTM4, CMTR1, CMYA5, CNDP2, CNP, CNTN1, CNTN2, CNTNAP4, COL16A1, COL17A1, COLGALT2, COX18, CPEB2, CPED1, CR1L, CREM, CRP, CRYBG2, CSF1, CSF2RA, CSF2RB, CSRNP1, CSRNP2, CTAGE8, CTNNA2, CTNNBL1, CTSL, CTSO, CTSS, CX3CL1, CXCL10, CXCL11, CXCL16, CXCL17, CXCL5, CXCL9, CXorf38, CXorf49, CYP17A1, CYP2C8, CYP2J2, CYP39A1, CYP4X1, CYREN, CYS1, CYTH1, DAB1, DAB2IP, DAPP1, DBF4B, DCC, DCDC1, DCDC2, DCLRE1C, DCP1A, DCT, DDC, DDIT3, DDO, DDX52, DDX60, DDX60L, DECR1, DECR2, DENND3, DEPTOR, DGKG, DGLUCY, DHX58, DISC1, DLL1, DNAH5, DNAH9, DNAJA1, DNPEP, DPM3, DPY19L3, DSEL, DTD2, DTX3L, DUOX2, DUSP5, DYNC2H1, DYNLT1, DYSF, DZIP1L, ECE1, EEF1A1, EEF1B2, EEF1G, EEF2, EFEMP1, EHD4, EIF2AK2, EIF3E, EIF3L, EIF4B, ELF1, ELFN2, ELK4, ELMO2, ELOVL2, ELOVL3, ELOVL7, EMP1, ENDOD1, ENHO, ENPEP, ENTPD6, EPCIP, EPHA2, EPHA7, EPS8L1, EPSTI1, ERAP1, ERAP2, EREG, ERMN, ERP27, ERVMER34-1, ETS2, ETV6, ETV7, EXOC3L1, EXT1, EYA2, F11, F12, F8, FAM111A, FAM124A, FAM135A, FAM168B, FAM171A2, FAM227A, FAM76B, FAP, FAS, FAT1, FAT3, FBXO15, FBXO6, FCGR1A, FCGR3A, FERMT3, FEZ1, FFAR2, FGD6, FGF9, FGFBP1, FGG, FGL2, FHL3, FIBIN, FITM2, FKBP1B, FLG, FLRT2, FLRT3, FMO1, FMO5, FMR1, FNDC10, FNDC5, FOCAD, FOSL1, FOXC1, FOXRED2, FPR3, FRMD3, FRRS1, FRRS1L, FUT4, FUT9, FXYD3, FYB1, FYTTD1, FZD5, GAB3, GABRB3, GABRE, GABRG2, GABRP, GADD45A, GADD45B, GAL3ST4, GALNT16, GALT, GANC, GAS1, GAS7, GASK1B, GBP1, GBP2, GBP3, GBP4, GBP5, GCA, GCHFR, GCNT2, GGT5, GIMAP1, GIMAP2, GIMAP4, GIMAP5, GIMAP6, GIMAP8, GJA4, GJB1, GLI3, GLIPR1, GLIPR2, GLRX, GMNN, GMPR, GNB4, GNG4, GNG5, GNG7, GOLGA8N, GOLGA8O, GOLGA8Q, GOLGA8R, GOLGA8S, GPAA1, GPATCH11, GPBP1, GPLD1, GPR143, GPR180, GPR34, GPR37, GRIN2A, GRINA, GRM8, GSDMB, GSDMD, GSTT2, GSTT2B, GTF2B, GTPBP1, GTPBP2, GUCY1A2, GUCY2C, H1-0, H1-2, H2AC18, H2AC19, H2AC6, H2BC12, H2BC18, H2BC21, H2BC5, H4C14, H4C15, H4C8, HAPLN3, HAVCR1, HAVCR2, HCN1, HCN2, HDAC7, HDX, HEG1, HELZ2, HEPACAM2, HERC5, HERC6, HES4, HESX1, HEXD, HEY2, HFE, HHEX, HIGD2A, HIRA, HK2, HLA-A, HLA-B, HLA-C, HLA-DPA1, HLA-DPB1, HLA-E, HLA-F, HLA-G, HMCN1, HMGA1, HMGCS2, HMOX1, HNF4G, HOOK2, HPSE, HRK, HSD11B1L, HSD17B14, HSH2D, HSPB7, ICAM2, ICOSLG, IDO1, IDS, IER2, IFI16, IFI27, IFI30, IFI35, IFI44, IFI44L, IFI6, IFIH1, IFIT1, IFIT2, IFIT3, IFIT5, IFITM1, IFITM2, IFITM3, IFNLR1, IFRD1, IGF1R, IGF2BP2, IGFBP1, IGSF6, IKBKE, IL12A, IL15, IL15RA, IL16, IL18BP, IL18R1, IL1RN, IL22RA1, IL27RA, IL33R, IL3RA, IL4I1, IL7, IMMP1L, IMPA1, IMPDH2, IMPG2, INO80, INPP4B, INTS12, IPCEF1, IPO5, IQSEC1, IRAK2, IRF1, IRF2, IRF6, IRF7, IRF9, IRS1, ISG15, ISG20, ITGA3, ITGA9, ITGAE, ITGB7, ITM2A, ITPKC, ITPRIP, IYD, JADE2, JAK2, JAML, KCNA1, KCNH3, KCNH8, KCNJ16, KCNMA1, KCNS1, KCTD1, KHK, KIAA0040, KIAA1217, KIF18A, KIF6, KLF15, KLF4, KLF5, KLF6, KLHDC7B, KLHL36, KLK10, KLLN, KREMEN1, KRT10, KRT15, KRT17, KRT19, KRT23, KRT39, KRT6B, KRT6C, KRTAP2-3, KSR2, L3MBTL4, LAG3, LAMA1, LAMA4, LAMP3, LAP3, LAPTM5, LARGE1, LATS2, LCP2, LGALS2, LGALS3BP, LGALS8, LGALS9, LGMN, LGR6, LILRA5, LILRB1, LILRB2, LILRB4, LIN7A, LIPA, LIPG, LIPH, LMO2, LMO7, LONRF2, LONRF3, LPAR6, LPIN1, LRATD2, LRCH2, LRG1, LRP1B, LRRC17, LRRC75A, LRRN1, LRSAM1, LY6E, LYN, LYPD5, LYRM7, LYSMD2, LZTS2, MAD2L1BP, MAK, MALL, MALT1, MAML2, MAOB, MAP1LC3A, MAP2K6, MAP3K15, MAP3K8, MAP6D1, MARCKSL1, MASTL, MAX, MB21D2, MCL1, MCOLN2, MDGA1, MDH1B, MDK, MEGF10, MESP1, METRN, METRNL, METTL24, MEX3B, MFAP3L, MFSD12, MIA2, MICALL1, MICALL2, MICB, MIER1, MIPOL1, MKX, MLKL, MMAA, MMP13, MMP19, MMP7, MMRN1, MN1, MNDA, MOB3C, MOCOS, MOV10, MPEG1, MPP7, MR1, MRAP2, MRLN, MRPL17, MS4A4A, MS4A6A, MSMB, MSR1, MSRA, MST1R, MT-ATP8, MT-CYB, MT-ND3, MT-ND4L, MT-ND5, MT-ND6, MT1E, MT1M, MT2A, MTMR11, MTURN, MUC1, MUC13, MUC15, MVB12B, MX1, MX2, MXD1, MXD4, MYCBP2, MYD88, MYEOV, MYL12B, MYL6B, MYO1G, MYO5A, MYOM1, MYRIP, MYT1L, N4BP1, NALCN, NANOS1, NAP1L1, NAPA, NAT8, NBEA, NBEAL1, NBN, NCF1, NCF2, NCF4, NCKAP1L, NCOA7, NDUFA7, NDUFA9, NDUFAF8, NDUFC2-KCTD14, NEB, NECTIN2, NEDD9, NEK3, NEK8, NEURL3, NFE2L3, NFIX, NFKBIA, NHERF2, NKD1, NKX3-1, NLGN2, NLRC5, NME2, NME4, NMI, NOCT, NOD1, NOD2, NOS3, NOTCH4, NPHS1, NPIPA1, NPIPA2, NPIPA3, NPIPA5, NPIPA7, NPIPA8, NPIPB4, NPPC, NPR3, NRBP1, NRG2, NRK, NSG1, NSMCE4A, NSMF, NSUN6, NT5C3A, NT5DC2, NT5E, NTRK2, NUAK2, NUB1, NUDCD1, NUDT8, NUPR1, NWD2, OAF, OAS1, OAS2, OAS3, OASL, ODAM, OGFOD2, OGFR, OLFM1, OLFML3, OLIG1, OPCML, OPTN, OR2A4, OR2A7, OR2I1, ORAI2, OTOGL, OTUD3, OTUD4, OVOL1, P2RY2, P2RY6, PABIR3, PABPC4, PAGR1, PAK5, PANK1, PAPSS2, PARD6G, PARP10, PARP12, PARP14, PARP3, PARP4, PARP8, PARP9, PATL1, PATL2, PAX5, PCDH10, PCDHA10, PCDHA11, PCDHA12, PCDHA2, PCDHA3, PCDHA6, PCDHA8, PCDHA9, PCDHAC2, PCDHB3, PCDHB6, PCDHGA11, PCDHGA2, PCDHGA5, PCDHGA7, PCDHGB7, PCED1B, PCGF5, PCK1, PCSK6, PCYOX1, PDCD1LG2, PDE4A, PDE8B, PDGFD, PDGFRL, PDK3, PFKFB2, PGAM2, PGBD4, PGGHG, PHACTR4, PHB2, PHEX, PHF11, PHKB, PHLDA1, PI4K2B, PIERCE1, PIEZO2, PIK3AP1, PIK3R2, PILRB, PIPOX, PITPNB, PITPNM2, PIWIL4, PLA1A, PLA2G12A, PLA2G4C, PLAAT2, PLAAT4, PLAC8, PLAUR, PLCH1, PLCXD2, PLEK, PLEK2, PLEKHA4, PLEKHA7, PLEKHF1, PLEKHG7, PLEKHN1, PLEKHO1, PLSCR1, PMAIP1, PML, PNPT1, POLA2, POLN, POLR1E, PPA1, PPFIBP1, PPM1J, PPM1K, PPP1R15A, PPP1R18, PPP1R1B, PPP2R2A, PPP2R2C, PRADC1, PREPL, PRKCA, PRKD2, PRKDC, PRKRIP1, PRLR, PRMT7, PROCR, PROM1, PROM2, PRPF3, PRPH, PRR15, PRR16, PRR29, PRUNE2, PSD3, PSMA2, PSMA3, PSMA4, PSMA6, PSMB10, PSMB8, PSMB9, PSME1, PSME2, PSORS1C1, PSRC1, PTCHD1, PTGER2, PTGFR, PTH2R, PTK2B, PTN, PTPRC, PTPRG, PTPRR, PXK, QKI, R3HCC1L, RAB19, RAB27B, RAB37, RAB3B, RAB42, RAB43, RAB4A, RAB8A, RAB8B, RABGAP1L, RAD51AP1, RAD51B, RAD9A, RANGAP1, RAPGEF3, RARG, RASGEF1B, RASGRP3, RASL10B, RASSF2, RBBP8, RBCK1, RBM11, RBM43, RBM7, RBMS2, RBMS3, RBMXL1, RBP1, REEP1, RELA, RELB, REPS2, RERG, RET, RFLNB, RFTN1, RFX5, RGCC, RGL4, RGS1, RGS20, RHBDF2, RHCE, RHEX, RHOF, RICTOR, RIGI, RILP, RIMBP3, RIMBP3B, RIMKLB, RIMS2, RIPK1, RIPK2, RIPK3, RIPOR2, RMI2, RND2, RND3, RNF114, RNF122, RNF149, RNF19B, RNF213, RNF31, RNF43, RPL10A, RPL13A, RPL15, RPL21, RPL22, RPL23, RPL26, RPL27, RPL3, RPL31, RPL34, RPL36A, RPL36A-HNRNPH2, RPL37A, RPL4, RPL5, RPL6, RPL7, RPL7A, RPL9, RPLP0, RPS13, RPS15A, RPS16, RPS17, RPS21, RPS23, RPS27A, RPS3, RPS3A, RPS4X, RPS5, RPS6, RPS6KA6, RPS6KC1, RPS7, RPS8, RRBP1, RSAD2, RTBDN, RTP4, RUBCN, RUBCNL, RUFY4, RUNDC3B, RXFP3, S100A4, S1PR2, SAA1, SAA2, SAA2-SAA4, SAMD9, SAMD9L, SAMHD1, SAPCD2, SASH3, SAT1, SAT2, SCAI, SCARB2, SCIMP, SCLT1, SCML4, SCN9A, SCO2, SCRT1, SDCBP2, SDHAF3, SDS, SDSL, SEC16B, SECTM1, SELL, SEMA3B, SEMA5A, SEMA6C, SEMA7A, SERINC5, SERPINB1, SERPINB8, SERPINB9, SERPING1, SERTAD1, SERTM2, SETX, SFN, SFRP5, SGCD, SGF29, SH3KBP1, SH3RF3, SH3TC2, SHFL, SHISA5, SHISAL1, SHMT1, SIDT1, SIGLEC1, SIGLEC11, SIK2, SKIDA1, SLAMF7, SLC12A7, SLC15A2, SLC15A3, SLC16A10, SLC16A2, SLC16A4, SLC16A7, SLC18A2, SLC18B1, SLC1A2, SLC1A3, SLC22A3, SLC23A1, SLC23A2, SLC25A16, SLC25A28, SLC25A6, SLC26A2, SLC26A6, SLC27A3, SLC27A6, SLC28A3, SLC2A12, SLC35D3, SLC37A1, SLC38A5, SLC46A3, SLC4A10, SLC4A3, SLC5A9, SLC6A14, SLC6A9, SLC9A9, SLC9D1, SLCO1A2, SLCO2A1, SLFN12, SLFN5, SLITRK2, SMCHD1, SMG1, SMG5, SMG7, SMIM10, SMIM5, SMKR1, SMO, SMPD3, SNTG1, SNX6, SOCS1, SOCS7, SORL1, SOX9, SP100, SP110, SP140, SP140L, SPACA6, SPARCL1, SPATS2L, SPHK1, SPI1, SPOCD1, SPSB4, SQOR, SRGN, SRP19, SRSF8, SSC4D, ST14, ST3GAL6, ST6GALNAC6, STAP2, STARD4, STARD5, STAT1, STAT2, STC2, STIMATE, STING1, STOML1, STON1, STRIP2, STS, STX11, STX17, STX18, STX19, STYK1, SUGCT, SUSD3, SVEP1, SWI5, SYNGAP1, SYNPO2, SYNPR, SYT16, SYTL3, TAGAP, TANGO6, TAP1, TAP2, TAPBP, TAPBPL, TASL, TATDN2, TBC1D14, TBK1, TCF7L2, TCHH, TCIM, TCIRG1, TDRD7, TENM1, TENM2, TENT5A, TET2, TEX9, TFEC, TGIF2, TGM1, TGM2, THEMIS2, THTPA, TIA1, TICAM1, TIMM21, TINCR, TKT, TLDC2, TLE2, TLE4, TLK2, TLR1, TLR2, TLR3, TLR7, TMA7, TMC6, TMEM106A, TMEM107, TMEM117, TMEM132B, TMEM140, TMEM154, TMEM168, TMEM219, TMEM229B, TMEM255A, TMEM256, TMEM266, TMEM268, TMEM50A, TMEM62, TMEM63A, TMEM72, TMEM92, TMPRSS11E, TMPRSS3, TMSB10, TMT1A, TMT1B, TNC, TNF, TNFAIP2, TNFAIP3, TNFAIP6, TNFRSF10D, TNFRSF11A, TNFRSF14, TNFSF10, TNFSF13, TNFSF13B, TNFSF15, TNFSF18, TNR, TOMM6, TOR1B, TRADD, TRAF1, TRAFD1, TRAIP, TRANK1, TREX1, TRHDE, TRIM14, TRIM21, TRIM22, TRIM25, TRIM26, TRIM31, TRIM34, TRIM36, TRIM38, TRIM47, TRIM5, TRIM56, TRIM6, TRIM69, TRIP13, TRPA1, TRPC1, TRPM3, TSPAN8, TSTD3P, TTC3, TTC38, TTC39B, TTF2, TTYH1, TUBB4A, TXNIP, TYMP, TYMS, TYROBP, UBA6, UBA7, UBALD2, UBD, UBE2L6, UBE4B, UBL3, UGT2B15, UNC13D, UNC5CL, UNC80, UNC93B1, UPF2, USF1, USH2A, USP15, USP18, USP25, USP42, UVRAG, VAMP5, VAT1, VIPR1, VPS51, VSIG10L, VSIR, VWA2, VWA3B, WARS1, WASHC4, WDFY1, WDR12, WDR72, WHAMM, WHR1, WHRN, WNT5B, XAF1, XKR9, XRCC4, XRN1, YBEY, YBX1, YEATS2, YJU2, YPEL1, ZBED6, ZBP1, ZBTB33, ZBTB42, ZBTB7C, ZC3H12B, ZC3HAV1, ZCCHC2, ZFP41, ZFP69B, ZFTA, ZFYVE26, ZMAT3, ZMIZ2, ZMYND15, ZNF107, ZNF217, ZNF219, ZNF267, ZNF296, ZNF311, ZNF350, ZNF385C, ZNF418, ZNF419, ZNF467, ZNF600, ZNF618, ZNF620, ZNF630, ZNF687, ZNF766, ZNF778, ZNF850, ZNFX1, ZSCAN23
